Paper: PMC9410426
Gene lists read by software from the paper's tables and supplementary files (Rummagene). Names were converted to human gene symbols, whatever the organism studied; row order is not kept.

Column: life-12-01274.nxml--IGFBP
Caption: The putative roles of IGFBPs are summarized in **Table 1**  Known or suspected roles of IGFBPs in CRCIGFBP-1IGFBP-2IGFBP-3Tumor promotingIGFBP-4IGFBP-5IGFBP-6IGFBP-7
Genes (6): IGFBP5, IGFBP4, IGFBP6, IGFBP1, IGFBP3, IGFBP7
